Paper: PMC7424007
Source: Rummagene, which extracts columns of genes from supplementary tables. Genes are given as human symbols even where the study used another organism, and not in the table's order.

Column: fimmu-11-01491.nxml--Unnamed_0
Caption: three genes that are not currently included in the PID classification (NTRK1, SCN9A, XRCC4) (**Table 2**)  Distribution of patients by individual disorders/genetic defectsPID CategoryAutoinflammatory disordersDefects affecting the inflammasomeMEFVMVKNLRP3PSTPIP1TNFRSF1Apolygenic: PSMB8, PSMA5, PSMC5NLRP1POMPPLCG2Non-inflammasome-related conditionsIL36RNType 1 interferonopathiesADA2IFIH1, GOFTMEM173ADAR1Defects in intrinsic and innate immunityEpidermodysplasia verruciformis (HPV)CXCR4Mendelian susceptibility to mycobacterial disease (MSMD)STAT1, AD LOFSTAT1, AR LOFIL12RB1IFNGR2IFNGR1Predisposition to mucocutaneous candidiasisSTAT1, GOF, del3p25.3*STAT1, GOFPredisposition to severe viral infectionSTAT2Other inborn errors of immunity related to non-hematopoietic tissuesNBASTCIRG1Complement deficienciesCFHR3HAESERPING1Congenital defects of phagocyte number or functionCongenital neuntropeniasELANEGFI1G6PC3SBDSUSB1SMARCD2CSF3RTafazzin (TAZ)WAS, GOFSLC37A4Defects of respiratory burstCYBBCYBB, 4XXY*CYBANCF1NCF2Other non-lymphoid defectsGATA2Defects of motilityITGB2RAC2Diseases of immune dysregulationFamilial hemophagocytic lymphohistiocytosis (FHL syndromes)PRF1UNC13DSTXBP2FHL syndromes with hypopigmentationLYSTRAB27ARegulatory T cell defectsFOXP3CTLA4CTLA4, del2q.33.2*LRBASTAT3, GOFAutoimmunity with or without lymphoproliferationAIREAutoimmune lymphoproliferative syndromeCASP10FASImmune dysregulation with colitisIL10RASusceptibility to EBV and lymphoproliferative conditionsXIAP/ BIRC4SH2D1ARLTPRCombined immunodeficiencies with associated or syndromic featuresImmunodeficiency with congenital thrombocytopeniaWASAnhidrotic ectodermodysplasia with immunodeficiencyIKBKGIKBADNA repair defectsNBNATMpolygenic: ATM, NFKB1ATM, dup4p16.3*BLM (RECQL3)DNMT3B (ICF1)MRE11ZBTB24 (ICF2)Thymic defects with additional congenital anomalies22q11.2DSCHD7SEMA3EImmuno-osseous dysplasiasSMARCAL1RMRPHyper IgE syndromes (HIES)STAT3, LOFSPINK5Other defectsCCBE1KMT2DChromosomal microdeletions10p.13-10p.14DS11q23delpsu dic (21;Y)(q22;q11.1); 21q11.1, 21q21.1-q22.12, 21q22.3 (including IL10RB, IFNAR2)46XX-2111q13.5-q23.1Predominantly antibody deficienciesX-LABTKBTK, del11p*NFKB1NFKB1, del 4q22.3-q25*NFKB2PIK3CD, GOFPIK3R1, GOFAICDATCF3TNFRSF13B (TACI)TRNT1Immunodeficiencies affecting cellular and humoral immunitySCIDT-B- SCIDRAG1RAG2ADAARTEMIST-B+SCIDIL2RGIL7RAJAK3LIG4NHEJ1CORO1ACombined immunodeficiency (CID), generally less profound than SCIDPNPCARD11CD40LGDOCK2DOCK8RFXANKNot classifiedNTRK1SCN9AXRCC4PhenocopiesKRASNRAS
Genes (88): ADA ADA2 ADAR AICDA AIRE ATM BTK CARD11 CARMIL2 CASP10 CCBE1 CD40LG CFHR3 CHD7 CORO1A CSF3R CTLA4 CXCR4 CYBA CYBB DOCK2 DOCK8 ELANE FAS FOXP3 G6PC3 GATA2 GFI1 IFNGR1 IFNGR2 IKBKG IL10RA IL12RB1 IL2RG IL36RN IL7R ITGB2 JAK3 KMT2D KRAS LIG4 LRBA LYST MEFV MRE11 MVK NBAS NBN NCF1 NCF2 NFKB1 NFKB2 NFKBIA NHEJ1 NLRP1 NLRP3 NRAS NTRK1 PLCG2 PNP POMP PRF1 PSTPIP1 RAB27A RAC2 RAG1 RAG2 RFXANK SBDS SCN9A SEMA3E SERPING1 SH2D1A SLC37A4 SMARCAL1 SMARCD2 SPINK5 STAT2 STING1 STXBP2 TCF3 TCIRG1 TNFRSF1A TRNT1 UNC13D USB1 WAS XRCC4
